Paper: PMC8897075
Source: Rummagene, which extracts columns of genes from supplementary tables. Genes are given as human symbols even where the study used another organism, and not in the table's order.

Column: main.nxml--Primer_name
Caption: as an internal reference. The primer sequence was designed by Genewiz, as shown in **Table 1**  Primer sequences used for gene expression by RT-qPCRRUNX2ReverseOCNOPNGAPDHMMP-9C-FOSNFATc1actin
Genes (6): BGLAP, FOS, GAPDH, MMP9, RUNX2, SPP1
